Paper: PMC7113516
Source: Rummagene, which extracts columns of genes from supplementary tables. Genes are given as human symbols even where the study used another organism, and not in the table's order.

Column: JCSM-11-505.nxml--Protein
Caption: patients who were still ambulant when their first sample was taken. A total of **5**  Significance of the association between protein levels and time to loss of ambulation, after correction for ageKRT10MDH2DESMYL3CKCOL1A1ETFAC4BPALCP1TNNT2PDZK1MYOM3RELBAKAP1NESANKRD2LDHBTNNT3TTNHDAC2GSNBASP1C3CFHC4AMGPMAP 4FHCA3ENO3
Genes (28): AKAP1 ANKRD2 BASP1 C3 C4A C4BPA CA3 CFH COL1A1 DES ENO3 ETFA FH GSN HDAC2 KRT10 LCP1 LDHB MDH2 MGP MYL3 MYOM3 NES PDZK1 RELB TNNT2 TNNT3 TTN

Column: JCSM-11-505-s005.xlsx-ftest_hospital-protein; JCSM-11-505-s004.xlsx-Sheet1-Protein
Caption: F test to identify proteins that are differentially expressed across treatment groups and across hospitals**S2**  Table S2 Test for differential expression across hospitals  Click here for additional data file
Genes (117): ABL1 ACTA2 ACTN2 AKAP1 ALB ANKRD2 ANXA6 APOB APOC1 APOE ATP6V1C1 ATRX BASP1 C1D C1QA C3 C4A C4BPA C5 CA2 CA3 CAPN6 CASQ2 CCL2 CCNB1 CD68 CDK14 CFH CGN CHKA COL1A1 COL6A1 CP DES ENO3 ETFA ETFB F13B F7 FABP4 FAM47E-STBD1 FH FN1 GCC1 GPD1 GSN H6PD HDAC2 HLA-DQB1 HLA-DRB5 IFI30 ITGA2B JAM3 KRT10 LAMC1 LCP1 LDHB LMOD1 LOXL1 LST1 LTBP4 MAP4 MB MDH2 MGP MID1IP1 MMP9 MRPL45 MYH3 MYL1 MYL3 MYOM3 NES NOP58 NUMA1 PARK7 PCM1 PCMT1 PDZK1 PEBP4 PGM1 PHKG1 POLR2A POSTN PPM1F PTCD3 RAD21 RBL2 RBM6 RELB RTN3 S100A6 SCAF4 SERPINA1 SERPINE1 SPARC SPP1 STUB1 SUCLA2 SUN1 TCEA3 TF TGOLN2 TIMP1 TMC1 TMEM214 TNC TNFRSF1B TNNT1 TNNT2 TNNT3 TTN UBE2K USP25 VAMP5 VIM XRCC4
